Source: Rummagene, which extracts columns of genes from supplementary tables. Genes are given as human symbols even where the study used another organism, and not in the table's order.

Genes (5): CD177, DLG5, KRT73, NQO2, SH2D1B
Column: ijms-26-11625.nxml-Table_3-Gene_Symbol

Paper: PMC12692440
